Source: Rummagene, which extracts columns of genes from supplementary tables. Genes are given as human symbols even where the study used another organism, and not in the table's order.

Genes (5): CXCR4, CCR2, CCR5, GAPDH, CXCR3
Column: IAD-14-69.nxml--Unnamed_0
Caption: **1**  Primer Pairs Sequences for Target GenesCXCR3CXCR4CCR2CCR5CCL2/MCP-1GAPDH

Paper: PMC7509734
